Paper: PMC10968295
Gene lists read by software from the paper's tables and supplementary files (Rummagene). Names were converted to human gene symbols, whatever the organism studied; row order is not kept.

Column: biomolecules-14-00329.nxml-Table_1-Name
Genes (5): BAX, TCEAL1, CCL2, ICAM1, BCL2
